Gene lists read by software from the paper's tables and supplementary files (Rummagene). Names were converted to human gene symbols, whatever the organism studied; row order is not kept.

Genes (17): IL7, IL6, CCL11, IL10, IL17A, IL2, IL5, CCL3, IL13, CXCL10, CXCL9, CCL2, IL4, CCL4, IL15, CCL5, CXCL8
Column: v1.xml-Table_2-Bioanalyte_pg_mL_a

Paper: PMC3346279
